Paper: PMC10828233
Source: Rummagene, which extracts columns of genes from supplementary tables. Genes are given as human symbols even where the study used another organism, and not in the table's order.

Column: 11357_2023_1025_MOESM2_ESM.docx-0-Protein
Genes (6): BDNF, FNDC5, UCP1, DCX, ARG1, GPLD1
